Source: Rummagene, which extracts columns of genes from supplementary tables. Genes are given as human symbols even where the study used another organism, and not in the table's order.

Genes (125): AGK, AKT1, ARAF, ATR, AURKB, BRAF, BTK, CASK, CDK10, CDK11A, CDK12, CDK14, CDK15, CDK16, CDK17, CDK2, CDK20, CDK4, CDK5, CDK6, CDK7, CDK9, CHEK1, CHEK2, CSF1R, CSK, CSNK1A1, DGKA, EIF2AK2, EIF2AK3, ERN1, FAM20B, FER, FES, FGR, GCK, GRK2, GSK3A, GSK3B, HCK, ILK, IRAK1, IRAK2, IRAK3, IRAK4, LATS1, LATS2, LCK, LYN, MAP2K1, MAP2K3, MAP2K4, MAP2K6, MAP2K7, MAP3K1, MAP3K11, MAP3K2, MAP3K20, MAP3K21, MAP3K3, MAP3K4, MAP3K5, MAP3K6, MAP4K1, MAP4K3, MAP4K5, MAPKAPK3, MARK2, MARK3, MAST3, MASTL, MELK, MLKL, MST1, MTOR, NEK1, NEK2, NEK3, NEK4, NEK7, NEK8, NEK9, NLK, PAK2, PAN3, PI4KA, PI4KB, PIK3C2B, PIK3C3, PIK3CB, PIK3CD, PIK3CG, PIKFYVE, PIP4K2A, PIP4K2B, PIP4K2C, PKN1, PLK1, PRKDC, PTK2B, RAF1, RIPK3, ROCK1, RPS6KB2, SBK1, SGK3, SLK, SMG1, SNRK, STK10, STK11, STK24, STK3, STK32C, STK38L, SYK, TAOK2, TBK1, TEC, TLK1, TLK2, TNK2, ULK1, ULK3, ZAP70
Column: jciinsight-5-140169-s139.xlsx-Results-Profile_compound_in_OCI_cells_-_live_cell
Caption: Supplemental Table 4

Genes (109): AKT1, ARAF, ATR, AURKB, BRAF, BTK, CDK10, CDK14, CDK15, CDK16, CDK17, CDK2, CDK20, CDK4, CDK5, CDK6, CDK7, CDK9, CHEK2, CSK, DGKA, DGKH, EIF2AK2, EIF2AK3, ERN1, FAM20B, FER, FES, FGR, GCK, GRK2, GSK3A, GSK3B, ILK, IRAK1, IRAK3, IRAK4, KSR1, LATS1, LATS2, LYN, MAP2K3, MAP2K4, MAP2K5, MAP2K6, MAP2K7, MAP3K1, MAP3K11, MAP3K2, MAP3K20, MAP3K21, MAP3K3, MAP3K4, MAP3K5, MAP4K1, MAP4K3, MAP4K5, MAPKAPK3, MAST3, MASTL, MLKL, MST1, MTOR, NEK1, NEK2, NEK3, NEK4, NEK7, NEK8, NEK9, NLK, PAK2, PAN3, PI4KB, PIK3C3, PIK3CB, PIK3CD, PIK3CG, PIKFYVE, PIP4K2A, PIP4K2B, PIP4K2C, PKN1, PLK1, PRKDC, PTK2B, RAF1, RIPK3, RPS6KB2, RPS6KC1, SGK3, SLK, SMG1, STK10, STK11, STK24, STK3, STK32C, STK38L, SYK, TAOK2, TBK1, TLK1, TLK2, TNK2, TP53RK, ULK1, ULK3, ZAP70
Column: jciinsight-5-140169-s138.xlsx-Results-Profile_compound_in_MOLM13_cells_-_live_cell
Caption: Supplemental Table 2

Paper: PMC7714403
